Paper: PMC5625679
Gene lists read by software from the paper's tables and supplementary files (Rummagene). Names were converted to human gene symbols, whatever the organism studied; row order is not kept.

Column: bjc2017278x1.docx-0-Genes_n_34
Caption: Click here for additional data file
Genes (33): ABCB1, ABCC2, ABCG2, COMT, CYP1A1, CYP1A2, CYP2A6, CYP2B6, CYP2C19, CYP2C8, CYP2C9, CYP2D6, CYP2E1, CYP3A4, CYP3A5, DPYD, GSTM1, GSTP1, NAT1, NAT2, SLC15A2, SLC22A1, SLC22A2, SLC22A6, SLCO1B1, SLCO1B3, SLCO2B1, SULT1A1, TPMT, UGT1A1, UGT2B15, UGT2B7, VKORC1

Column: bjc2017278x2.docx-0-Genes
Caption: Click here for additional data file
Genes (9): ABCB1, CYP2C19, CYP2C9, CYP2E1, NAT2, SLC15A2, SLC22A1, UGT1A6, VKORC1
